Paper: PMC5931982
Source: Rummagene, which extracts columns of genes from supplementary tables. Genes are given as human symbols even where the study used another organism, and not in the table's order.

Column: 41598_2018_25280_MOESM1_ESM.xlsx-conversion_scrap-Unnamed_1; 41598_2018_25280_MOESM1_ESM.xlsx-SupplementaryFile1_170306_txt-Unnamed_5
Caption: we performed a gene set enrichment analysis (GSEA) on the total myelination gene set (**1**)  Supplementary Dataset 1
Genes (112): ABCD1 ACSBG1 AIMP1 ALDH1A2 ALG9 AMIGO1 APC APOA1 APOE ARSA ASCL1 ASPA CDH2 CLDN11 CNP COG7 CSPG4 CTNNB1 CXCR4 DHCR24 DHCR7 DISC1 DPM1 EBP EIF2B1 EIF2B2 EIF2B3 EIF2B4 EIF2B5 ELOVL7 ERCC2 ERMN EXOC4 FDFT1 FGF2 FOLR1 FOXA2 GAL3ST1 GALC GJC2 GNPAT HDAC1 HDAC2 HES5 HEXA HEXB HMGCR HSD3B2 HSPD1 HYCC1 ID2 ID4 ILK INSIG1 INSIG2 LBR LDLR LINGO1 LRP1 MAG MAL MBP MGAT2 MOBP MOG MYEF2 MYRF MYT1 MYT1L NKX2-2 NKX6-1 NKX6-2 NPC1 NPC1L1 NPC2 NTF3 OLIG1 OLIG2 OMG OPALIN PADI2 PADI4 PDGFA PDGFRA PEX13 PLLP PLP1 PMM2 POLR3A PPARD PPARG PPARGC1A PSAP QKI RTN4R SC5D SCAP SERINC5 SOX10 SOX5 SOX6 SREBF1 SREBF2 TCF4 TRAF4 TSPAN2 TYROBP UGT8 VLDLR WNT3A YY1 ZNF24

Column: 41598_2018_25280_MOESM1_ESM.xlsx-SupplementaryFile1_170306_txt-Overview_of_genes_involved_in_myelination_in_the_CNS_in_alphabetical_order
Caption: we performed a gene set enrichment analysis (GSEA) on the total myelination gene set (**1**)  Supplementary Dataset 1
Genes (113): ABCD1 ACSBG1 AIMP1 ALDH1A2 ALG9 AMIGO1 APC APOA1 APOE ARSA ASCL1 ASPA CDH2 CLDN11 CNP COG7 CSPG4 CTNNB1 CXCR4 DHCR24 DHCR7 DISC1 DPM1 EBP EIF2B1 EIF2B2 EIF2B3 EIF2B4 EIF2B5 ELOVL7 ERCC2 ERMN EXOC4 FDFT1 FGF2 FOLR1 FOXA2 GAL3ST1 GALC GJC2 GNPAT HDAC1 HDAC2 HES5 HEXA HEXB HMGCR HSD3B2 HSPD1 HYCC1 ID2 ID4 ILK INSIG1 INSIG2 LBR LDLR LINGO1 LRP1 MAG MAL MBP MGAT2 MOBP MOG MYEF2 MYRF MYT1 MYT1L NKX2-2 NKX6-1 NKX6-2 NPC1 NPC1L1 NPC2 NTF3 OLIG1 OLIG2 OMG OPALIN PADI2 PADI4 PDGFA PDGFRA PEX13 PLLP PLP1 PMM2 POLR3A PPARD PPARG PPARGC1A PSAP QKI RTN4R SC5D SCAP SERINC5 SOX10 SOX5 SOX6 SREBF1 SREBF2 TCF4 TRAF4 TSPAN2 TYROBP UGT8 VLDLR WNT3A YY1 ZNF24 ZNF488
